Source: Rummagene, which extracts columns of genes from supplementary tables. Genes are given as human symbols even where the study used another organism, and not in the table's order.

Genes (5): PLXNA2 ADAM17 IFNA1 ELF3 SLC5A8
Column: 12876_2023_Article_2955.nxml--Treatment
Caption: For five-year survival, Sixteen studies including 1**9**  Surface under the cumulative ranking curve (SUCRA) values for five-year survivalIFNIRTTACEERTAITHAICOCTCIK

Paper: PMC10510134
